Paper: PMC6439399
Gene lists read by software from the paper's tables and supplementary files (Rummagene). Names were converted to human gene symbols, whatever the organism studied; row order is not kept.

Column: Table_1.XLSX-Sheet1-Gene
Caption: mutation analyses. The 98-gene panel sequencing assay identified 195 germline variants including FANCC c.339G>A (**Supplementary Table 1**)  Germline variants of 98 genes in the patient with FANCC deleterious mutation (c.339G>A, p.W113X)  Click here for additional data file
Genes (62): PDGFRA, PTCH1, MET, DICER1, NBN, RECQL4, FANCB, BMPR1A, ALK, BRIP1, AIP, EPCAM, PTEN, CDH1, RET, FLCN, MCPH1, TERT, SMARCA4, POLE, FANCL, ERCC4, BARD1, WT1, FANCM, SLX4, STK11, FANCC, NF1, MRE11, PYROXD1, SDHB, WRN, PRKAR1A, MUTYH, FANCE, SUFU, FH, BRCA1, PRF1, TSC1, BLM, MSH2, TP53, CASR, SDHA, AXIN2, GATA2, FBXO11, KIT, BRCA2, FANCI, ATM, PMS2, PAX5, UBE2T, APC, DIS3L2, CDKN1C, MEN1, FANCA, RECQL
